Paper: PMC11385794
Source: Rummagene, which extracts columns of genes from supplementary tables. Genes are given as human symbols even where the study used another organism, and not in the table's order.

Column: 41598_2024_Article_70937.nxml-Table_2-Gene_name; 41598_2024_Article_70937.nxml-Table_4-Target_name
Genes (10): CSF1R HSP90AA1 JAK2 JUN KIT MMP9 PTGS2 PTPRC STAT3 TLR4

Column: 41598_2024_70937_MOESM2_ESM.xlsx-STP-ABCG2
Genes (534): ABAT ABCB1 ABCC1 ABL1 ACACB ACE ACE2 ACHE ADAM12 ADAM17 ADAMTS4 ADAMTS5 ADH1A ADH1C ADORA1 ADORA2A ADORA2B ADORA3 ADRA1D ADRA2A ADRA2B ADRA2C AKR1A1 AKR1B1 AKR1B10 AKR1C1 AKR1C2 AKR1C3 AKT1 ALK ALOX5 ALOX5AP ALPL AOC3 APEX1 APP AR ASIC3 ATM ATR AURKA AVPR1A BACE1 BACE2 BAD BAZ2A BAZ2B BCAT2 BCHE BCL2 BCL2A1 BCL2L1 BDKRB1 BMP1 BRAF BRD2 BRD3 BRD4 BRDT BRS3 C3AR1 C5AR1 CA1 CA12 CA13 CA14 CA2 CA3 CA4 CA5A CA5B CA6 CA7 CA9 CACNA1B CACNA1H CAMK2D CAPN1 CAPN2 CASP1 CASP3 CASP7 CASP9 CCKBR CCNB3 CCNC CCND1 CCND2 CCND3 CCNE1 CCNE2 CCR1 CCR2 CCR5 CCR9 CDC25A CDC25B CDC25C CDK1 CDK2 CDK5R1 CDK6 CDK7 CDK8 CDK9 CECR2 CELA1 CFD CFTR CHEK1 CHRM1 CHRM2 CHRM3 CHRM4 CHRM5 CHRNA3 CHRNA4 CHRNA7 CLK4 CMA1 CNR1 CNR2 CPA1 CPB1 CPB2 CPT1A CPT2 CREBBP CRHR1 CSF1R CSNK1D CSNK2A1 CSNK2A2 CTRB1 CTSA CTSB CTSC CTSD CTSF CTSH CTSK CTSL CTSS CTSV CXCR2 CXCR3 CYP11B1 CYP11B2 CYP17A1 CYP19A1 CYP1A2 CYP26A1 DDAH1 DHODH DNMT1 DNMT3L DPP4 DRD1 DRD2 DRD3 DRD4 DUSP1 DUSP3 DYRK1A ECE1 EDNRA EDNRB EGFR EIF2AK3 ELANE ELOVL6 ENPP2 EPHX1 EPHX2 ERBB2 ERCC5 ESR1 ESR2 EZR F10 F11 F13A1 F2 F2R F2RL1 F9 FAAH FABP2 FABP3 FABP4 FABP5 FADS1 FAP FDFT1 FEN1 FFAR1 FGFR1 FKBP1A FKBP5 FLT1 FLT3 FNTA FOLH1 FPR1 FPR2 FYN GABRA1 GABRA2 GABRA3 GABRA4 GABRA5 GABRA6 GABRB3 GABRG2 GAPDH GCK GHRL GHSR GLP1R GNRHR GPBAR1 GPR119 GPR139 GPR18 GPR35 GPR55 GRIA2 GRIK1 GRIN1 GRIN2A GRK2 GRM1 GRM2 GRM4 GRM5 GSK3A GSK3B GSR GYS1 HCAR2 HCK HCRTR1 HCRTR2 HDAC1 HDAC2 HDAC3 HDAC4 HDAC6 HDAC8 HIF1A HRH1 HRH3 HRH4 HSD11B1 HSD17B1 HSD17B2 HSP90AA1 HSP90B1 HTR1A HTR1B HTR1D HTR2A HTR2B HTR2C HTR3A HTR4 HTR5A HTR6 HTR7 ICAM1 IDH1 IDO1 IKBKE IMPDH2 INPPL1 IRAK4 ITGA2 ITGA4 ITGAL ITGAV ITGB1 ITGB7 JAK1 JAK2 JAK3 JUN KAT2B KCNA3 KCNA5 KCNH2 KCNJ1 KCNJ11 KCNJ5 KCNJ6 KCNK3 KCNMA1 KCNN4 KCNQ2 KDM4A KDM4C KDM4D KDM5A KDM6B KDR KIF11 KIT KMO KMT5A KNG1 LCK LDHA LDHB LIMK2 LIPE LPAR2 LRRK2 LTB4R MALT1 MAOA MAOB MAP2K1 MAP2K2 MAP3K8 MAPK10 MAPK11 MAPK12 MAPK13 MAPK14 MAPK8 MAPK9 MAPKAPK2 MC4R MCL1 MDM2 MDM4 MET METAP1 METAP2 MGAT2 MGLL MKNK1 MKNK2 MME MMEL1 MMP1 MMP12 MMP13 MMP14 MMP2 MMP3 MMP8 MMP9 MPI MPO MTNR1A MTNR1B MTOR NAAA NAMPT NAT1 NEU3 NMBR NOS1 NOS2 NOS3 NOX4 NPEPPS NPY5R NQO2 NR1H2 NR1H3 NR1H4 NR3C1 NR3C2 NTSR1 OPRD1 OPRK1 OPRM1 OXTR P2RX7 P2RY12 PABPC1 PAM PANK3 PARP1 PARP2 PARP3 PARP6 PDE10A PDE1C PDE2A PDE3A PDE3B PDE4A PDE4B PDE4C PDE4D PDE5A PDE7A PDE9A PDGFRA PDGFRB PDPK1 PFKFB3 PFKFB4 PGGT1B PGR PHOSPHO1 PI4KB PIK3C2B PIK3CA PIK3CB PIK3CD PIK3CG PIM1 PIM2 PIN1 PLA2G2D PLA2G7 PLAT PLD1 PLD2 PLK1 PLK2 PMM2 POLR1A PPARA PPARD PPARG PPIA PPOX PPP1CA PPP5C PREP PRKCD PRKCG PRKCQ PRKDC PRSS1 PSEN2 PSMB5 PTAFR PTGDR PTGDR2 PTGER1 PTGER2 PTGER3 PTGER4 PTGS1 PTGS2 PTK2 PTK2B PTPN1 PTPN22 PTPN7 PTPRA PTPRC PTPRF PTPRG PYGL PYGM RAF1 RAPGEF3 RAPGEF4 RBP4 RET RGS4 RHOA ROCK2 RORC RPS6KA2 RPS6KA3 S1PR1 S1PR3 SCN10A SCN2A SCN5A SCN9A SELE SIGMAR1 SIRT2 SLC22A12 SLC27A1 SLC29A1 SLC5A1 SLC5A2 SLC6A1 SLC6A2 SLC6A3 SLC6A4 SLC6A9 SLC8A1 SMO SOAT1 SORT1 SRC SRD5A1 STAT3 STS SUMO1 SYK TAAR1 TACR1 TACR3 TBK1 TBXAS1 TDO2 TERT TGFBR1 TGM1 TGM2 THRB TLR4 TLR9 TNF TNFRSF1A TNK2 TNKS TNKS2 TNNC1 TOP2A TRAP1 TRPA1 TRPC3 TRPC6 TRPV1 TSPO TTR TYK2 UGCG VCAM1 VCP WNT3A XPO1

Column: 41598_2024_70937_MOESM2_ESM.xlsx-SEA-ache
Genes (335): ABCB1 ABCC1 ABCG2 ACE ACKR3 ACP1 ACSL5 ADAM10 ADAM17 ADIPOR1 ADIPOR2 ADRA1A ADRA1D ADRA2A ADRB2 ADRB3 AGTR1 AGTR2 AHR AKR1A1 AKR1C1 AKR1C2 AKR1C3 ALDH1A1 ALDH3A1 APAF1 APEX1 APOBEC3A ATG4B ATM AVPR1B BAP1 BAZ2A BAZ2B BCHE BCL2 BCL2L1 BCL2L11 BMPR1A BRAF BRD1 BRPF1 BRPF3 BRSK2 CA4 CA7 CACNA1B CACNA1G CACNA2D1 CAMK1G CASK CASP2 CASP3 CASP5 CCKBR CCND2 CCR3 CCR5 CCR8 CDC25A CDC25B CDC25C CDK15 CDK18 CDKL5 CES1 CHAT CHIA CHKA CHRM1 CHRM2 CHRM3 CHRNA1 CHRNB1 CHRND CHRNG CNR1 COQ8A COQ8B CPB1 CTDSP1 CTNNB1 CTSE CYP1A2 CYP27A1 CYP2D6 CYP3A4 DCLK2 DCTPP1 DGAT2 DHODH DNMT3A DNMT3L DRD1 DRD2 DRD3 DRD4 DRD5 EBP EBPL EED EHMT2 ELAVL1 ENTPD1 EPHB3 F10 FAAH FABP2 FABP3 FABP4 FABP5 FADS1 FGB G6PC1 GALR1 GALR2 GALR3 GAPDH GBA1 GFER GNB1 GNG2 GNPAT GPR139 GPR183 GPR6 GRIK3 GRK3 GRM1 GSK3B GSR HAO1 HCAR2 HGF HGFAC HIPK1 HKDC1 HPN HRH1 HRH2 HRH3 HTR1B HTR1D HTR3A HTR4 HTR7 ICMT IDE IDO1 IDO2 ITGA4 ITGB1 JAK2 JUN KCNH3 KCNK9 KCNMA1 KCNQ1 KCNQ2 KCNQ3 KCNQ4 KDM4B KDM6B KEAP1 KHK KMT5A LIG1 LIMK2 LTA4H MALT1 MAPK10 MAPK6 MCHR1 MCHR2 MCL1 MCOLN3 ME1 MGAT2 MGLL MITF MLNR MMP1 MMP2 MRGPRX2 MSRA MTNR1A MTNR1B MTOR NAMPT NAT1 NEK11 NEK3 NEK5 NEK6 NEK7 NEK9 NIM1K NLRP3 NOD1 NOD2 NOX5 NPFFR1 NPFFR2 NPSR1 NPY2R NR1H4 NR4A2 NSD2 OGT OPRD1 OPRK1 OPRM1 P2RX4 P2RY4 PADI1 PADI2 PADI3 PADI4 PAK6 PAM PARP10 PDE4B PDGFB PDK2 PER2 PHGDH PHLPP2 PHOSPHO1 PIK3C2B PIK3C2G PIK3CA PIK3CB PIK3CD PIK3CG PKM PLAUR PLCG1 PLCG2 PLEC PMM2 POLR1A PREP PRKCA PRKCB PRKCE PRKCG PRNP PRP4K PTGER1 PTGER3 PTGFR PTK2 PTK6 PTPN13 PTPRA PTPRC PTPRF PYGM RAD1 RAD51 RAF1 RBP4 RIPK4 RORC RPS6KA2 RXFP1 RYR2 S100A4 S100B S1PR1 S1PR5 SAE1 SBK1 SBK3 SCN4A SENP1 SENP6 SENP7 SENP8 SERPINE1 SGK3 SGMS1 SIGMAR1 SIK3 SLC11A2 SLC12A2 SLC15A1 SLC16A3 SLC18A2 SLC18A3 SLC2A2 SLC2A3 SLC6A12 SLC6A7 SLCO1B1 SMAD3 SMARCA2 SNRK SOAT1 SORD SRPK2 STAT6 STK11 STK38 STK39 TACR2 TAF1 TCF7L2 TDO2 TDP2 TERT TESK1 TGFB1 TGFBR1 THRB TLK1 TLK2 TLR9 TNF TPH1 TPR TRHDE TRIM24 TRPM2 TRPV3 TSHR TTR TUBA1A TUBB2B TUBB4B UBA2 VHL WEE2 WNK1 YES1
